Paper: PMC7979730
Gene lists read by software from the paper's tables and supplementary files (Rummagene). Names were converted to human gene symbols, whatever the organism studied; row order is not kept.

Column: 41598_2021_Article_85728.nxml--Target_gene
Caption: circadian gene expression levels, forward and reverse primers were designed as shown in Table **1**  List of target specific primer sequences for real time RT-qPCR analysis used in this circadian studyPER2PER3CLOCKARNTLCRY1CRY2NPAS2NR1D1NR2D2PPIA
Genes (9): CRY1 PPIA PER3 BMAL1 CLOCK PER2 CRY2 NR1D1 NPAS2
